Paper: PMC6594773
Source: Rummagene, which extracts columns of genes from supplementary tables. Genes are given as human symbols even where the study used another organism, and not in the table's order.

Column: aaw4640_Table_S6.xlsx-Sheet1-Unnamed_7
Caption: Table S6
Genes (22): ALG9 CFAP20DC EPSTI1 ERC2 FHIT LRIG1 MAP6D1 MECOM NBPF20 NBPF8 NBPF9 OLFM4 P3H2 PLXND1 RBPMS2 SENP7 SPG21 TOMM70 TPTE2 UTS2B WDFY2 XRN1

Column: aaw4640_Table_S3.xlsx-Sheet1-Table_S3_Differential_expression_of_splicing_associated_genes_identified_from_the_RNA-seq_dataset_Figure_1B
Caption: Table S3
Genes (9): SF1 SF3A3 SF3B2 SRPK1 SRPK2 SRSF12 SRSF4 SRSF8 U2AF1

Column: aaw4640_Table_S5.xlsx-Sheet1-Table_S5_List_of_overlapping_E2F_target_genes_between_RIP-seq_Figure_4
Caption: Table S5
Genes (26): ABCC4 CACNA2D3 CCDC191 CHEK2 CYP11A1 EPHA6 FAM227B INTS6 KAT2B LMO7 LRRK1 MCF2L MELTF MGA NMNAT3 PCSK6 QTRT2 RNF13 SEMA6D SETD2 STT3B TCF12 TIPIN UBL7 UTS2B ZBBX

Column: aaw4640_Table_S1.xlsx-wt_up_list-Gene_ID
Caption: Table S1
Genes (623): AAK1 ABCC8 ABHD15 ABHD17C ABHD5 ACOT4 ACSL6 ACSM4 ADAM22 ADAMTS17 ADAMTS19 ADAMTS5 ADAMTSL3 ADAP2 ADCK2 ADCY1 ADCY2 ADCY5 ADCY9 ADGRG4 ADGRL4 ADRA2B AFF3 AK7 AKAIN1 ALDH1A3 AMOTL1 ANGPTL6 ANK1 ANKRD13B ANKRD18A ANKRD18B ANKRD36 ANKRD36B ANKS1B ANO1 ANTXR2 AP3B2 APBA1 ARFGEF3 ARG2 ARHGAP20 ARHGAP33 ARHGAP44 ARHGDIG ARHGEF26 ARRB2 ASAP1 ASIC2 ASXL3 ATP12A ATP2B1 ATRNL1 BARX2 BBOF1 BCL2 BCL2L11 BICDL1 BMAL2 BMP2 BMP2K BMP6 BMPER BRINP2 BTG3 C11orf96 C1QL2 C2CD3 C2orf72 C3orf80 C7orf57 CA13 CA2 CACNA1B CACNA1C CACNA1E CALB1 CAMK2B CAMK2N2 CARMIL2 CBFB CBLN2 CC2D1A CCDC175 CCDC74B CCDC85A CCND3 CCNE1 CCNF CCNO CD14 CD160 CD74 CD83 CDAN1 CDC20B CDCP1 CDH4 CDK19 CDK5R1 CDKN1C CEBPA CENPP CEP76 CERS1 CFAP210 CFAP58 CFAP77 CGAS CHRNA3 CHRNA4 CHRNB2 CHST2 CHST8 CIBAR1 CITED1 CLDN9 CLMN CMPK2 CNKSR2 CNNM3 COBLL1 COL15A1 COLEC12 CORO2B CPEB3 CPNE5 CRAMP1 CRLF1 CRTAC1 CTNND2 CUX2 CYP46A1 DBX2 DCK DCLRE1C DDAH1 DGCR6 DGKH DGKI DKK2 DLGAP1 DLL4 DNAJB9 DNAJC6 DNMBP DOCK8 DONSON DRD5 DSCAML1 DUSP7 DYRK2 EBF2 EBF3 EBF4 EDARADD EFNA2 EFNA5 EGFR ELOVL3 EML5 EML6 EMX1 EPAS1 EPB41L4A EPB41L4B EPHA4 EPHA6 EPHA7 EPOP ERBB4 ESPN ESRP2 ESYT2 ETV4 EVA1C EYA2 FAM124A FAM184A FAM221A FAM222A FAM50B FANCA FAXC FBXL7 FBXO45 FBXO6 FGD6 FGF3 FGF4 FGF5 FGF9 FGFR3 FLRT1 FLT1 FLT4 FMNL3 FNDC5 FNIP2 FOS FOSB FOXA3 FOXK1 FOXO1 FZD1 FZD10 FZD5 FZD8 GAB1 GAB2 GABBR2 GABRD GABRG3 GAD2 GALR1 GAS1 GBX1 GCH1 GCOM1 GDF7 GFI1 GFOD1 GFRA3 GLUD1 GMFG GNA15 GNAL GNAO1 GPC3 GPR26 GPR3 GPR4 GRAMD1C GRHL1 GRIK3 GRIN3A GRK2 GRK4 GRM8 GSC GSC2 GSG1L H2AC12 HAUS2 HCN4 HDAC9 HECA HEY1 HHIP HOXA10 HOXA13 HOXA4 HRK HS3ST4 HS6ST3 HSPA4L HUNK ICOSLG IGDCC3 IGFBP4 IGFBPL1 IL22RA1 INSYN1 INSYN2A IQCH IRX4 ITGA1 ITGA11 ITGA9 ITPKA ITPR3 ITPRID2 JAG2 JMY JPH1 KCNAB1 KCNC1 KCNC4 KCNG3 KCNH1 KCNH8 KCNK1 KCNK10 KCNK13 KCNK2 KCNK5 KCNMB3 KCNQ2 KCNQ3 KCNS1 KCTD12 KCTD19 KCTD8 KDM7A KHDRBS3 KIF13B KIF21B KLF2 KLHL11 KLHL21 KLHL42 KRT34 LAMP3 LEF1 LGR5 LHFPL3 LHX2 LHX3 LHX8 LMO2 LONRF2 LRP2 LRRC36 LRRC45 LRRC56 LRRC57 LRRC63 LRRC75A LSM11 MAFF MAL2 MAN1C1 MAP3K5 MAP6 MAP6D1 MAP7 MAPK8IP2 MARK1 MAST2 MAST4 MATCAP2 MBOAT1 MCIDAS MCUB MED12L MESP1 MFHAS1 MINDY2 MMP15 MNS1 MPP2 MPPED1 MSI1 MSX2 MTMR10 MTURN MTUS2 MYB MYCT1 MYO1E MYO5C MYO6 NATD1 NAV2 NECAB1 NECAB2 NELL1 NEURL1B NFATC3 NFE2L3 NFKBIB NGEF NGFR NHERF1 NIPA1 NKAIN2 NKX1-1 NOS1 NOS1AP NOTUM NPAS3 NPR3 NR4A2 NR4A3 NRIP3 NSD3 NT5E NTRK2 NTSR1 NUSAP1 NUTM2G OGFRL1 OLFM1 ONECUT1 ONECUT2 OSBP2 OSR2 OSTF1 OTUD1 OVOL2 P2RX2 P2RY1 PAPPA2 PARD6B PARM1 PCDH1 PCDH11X PCNT PDE10A PDE1C PDLIM3 PDX1 PDZRN3 PEG10 PELI1 PELI2 PGBD5 PGM5 PHF21B PHF7 PHLPP1 PINLYP PITPNC1 PITPNM1 PITPNM2 PITX3 PLCL2 PLEKHA7 PLEKHA8 PLPPR3 PLXNA3 PLXNC1 PLXND1 PNPLA5 POLE POLH POU4F3 PPM1L PPP1R12B PPP1R13B PPP1R1B PRDM12 PREX2 PRKAR2B PRKCE PRRG4 PRTG PTF1A PTP4A3 PTPN22 PTPN7 PTPRN2 PTX3 PYGO1 QRICH2 RAB11FIP3 RAB15 RAB3IP RAC3 RAPH1 RASEF RASGRP1 RASL10A RASL11A RBM38 RBP4 RCOR2 REEP1 RGCC RHBDL3 RHEBL1 RHOBTB2 RHOU RIMKLA RIMS4 RIPPLY3 RNF144B RNF148 RNF19B ROR2 RORB RPP25 RPS6KA5 RRAGD RRM2 RTBDN RTL5 RTN4R RTN4RL1 RYR2 SACK1A SAMD5 SAMHD1 SBK1 SCN11A SCN1B SCRT1 SERHL2 SERINC5 SEZ6 SFT2D2 SGCG SGK1 SGSM1 SH3GL1 SH3GL2 SHISA3 SHISA6 SHISA7 SHISAL2B SHROOM1 SIRT2 SIX2 SKAP1 SKI SKIDA1 SKOR2 SKP2 SLC16A10 SLC16A7 SLC18A3 SLC22A15 SLC22A23 SLC24A4 SLC25A25 SLC27A4 SLC27A6 SLC30A3 SLC32A1 SLC35G1 SLC37A2 SLC47A1 SLC5A8 SLC9A2 SMC1B SMCHD1 SMIM13 SMOC1 SOBP SOCS7 SORCS1 SORT1 SOWAHA SOX18 SP4 SPAG9 SPATA31G1 SPEN SPHK1 SPRY4 SRGAP1 SRL SRSF12 SS18L1 ST7 STAR STK24 STK31 STK4 STMND1 STOX1 STXBP5L SYK SYNJ1 SYT10 SYT2 SYT5 SYT9 TACC1 TACC2 TAF4 TAL1 TBC1D2B TBC1D8 TCEAL2 TCEANC2 TENT5A TGFA TIAM1 TIGD3 TLE2 TM6SF1 TMEM132E TMEM150C TMEM17 TMEM201 TMEM204 TMEM40 TOX TP73 TPRN TRIM7 TSPAN33 TTC9 TTC9B TTPA TUBG1 TUBG2 UBE2QL1 UGT8 ULK2 UNC5B UNCX USP31 USP49 VIPR1 VIPR2 VSTM2A VWA5B2 VWC2 VWDE WDFY2 WDR90 WDR93 WDTC1 WNK4 WNT2 WNT4 WNT9A WRAP73 WT1 ZBTB42 ZBTB8B ZC3H12C ZDHHC22 ZDHHC23 ZFPM2 ZFYVE28 ZMYND10 ZNF704 ZNF804A ZNF878 ZNRF2

Column: aaw4640_Table_S1.xlsx-wt_down_list-Gene_ID
Caption: Table S1
Genes (271): ABCB8 ABCC3 ADGRG1 ADSS1 AGAP3 AJUBA ALDH1L2 ALDH3B1 ALDOC ALOX5 ANK3 ANXA8 APOL1 AQP1 AR ARHGEF40 ARL15 ARSI ASS1 ATP1A2 B4GALNT4 BCAM BCAT1 BEX3 BMP4 C1RL C1orf54 CA11 CA12 CADM3 CAPSL CASTOR1 CAV1 CAV2 CCN4 CDA CDC42EP5 CERCAM CGB5 CGN CGREF1 CLDN4 CLIC3 CLSTN3 CLU CMKLR2 COL1A1 COL26A1 COL5A1 COL6A1 COL9A2 COL9A3 CREB3L1 CRHR1 CTXN1 CX3CL1 CXCL14 CXXC4 CYTL1 DCBLD1 DDAH2 DDIT4 DEF6 DEPP1 DEPTOR DNAJB2 ECH1 EDIL3 EDN2 EGLN3 ELAPOR1 EN1 EPDR1 EPHX2 ERBB3 FAM110D FAM117A FAM13C FASTK FBXO2 FKBP7 FLVCR2 FOXS1 FSTL3 FZD2 G6PD GALNT15 GASK1B GLI1 GLMP GNG7 GPC2 GPR20 GRAMD4 GRIN2A GRM1 GSN GSTM4 GSTT1 GUCY1A2 GYG2 HOXD10 HOXD11 HSPB1 IFI6 IFITM3 IGFBP5 IGFBP6 IGLON5 IMPA2 JAKMIP2 JPH4 JUP KBTBD3 KCNJ8 KIAA1755 KLHL26 KLK13 KREMEN2 KRT4 KRT8 L1CAM LACTB LAMA4 LARGE2 LBH LCN2 LDLRAD4 LFNG LGR4 LIAT1 LIF LMBR1 LMO1 LPAR5 LRRC15 MAP1LC3C MAP2K6 MAP7D2 MDK MEIS1 MICU3 MISP MMP7 MN1 MRO MT1X MTUS1 MYL9 NDRG4 NES NFATC4 NIPSNAP1 NLN NQO1 NRN1 NRXN3 NTM NUB1 NUDT18 NUMBL NXN NYNRIN OLFML2A OLFML3 OSBPL10 OXLD1 P2RX6 P3H3 PAGE2B PALLD PAQR4 PCDHB10 PCDHB11 PCDHB12 PCDHB13 PCDHB14 PCDHB4 PCDHB5 PCK2 PCOLCE PDIA4 PDLIM1 PGGHG PLS3 PLXDC2 PMEPA1 PNPLA3 PODNL1 PPP2R2B PSAPL1 PTGIS PTH2 RAB3A RARRES2 RASGEF1A RASSF4 RCAN2 REEP6 REPIN1 RHOB RIMS3 RIPOR2 RMI2 RUNX3 SALL2 SARDH SDC2 SDC3 SEMA3B SERPINA3 SERPINE1 SERPINF1 SERPING1 SFRP4 SH3BP5 SHC2 SLC12A7 SLC13A3 SLC16A2 SLC25A43 SLC29A4 SLC2A14 SLC2A4 SLC33A2 SLC4A2 SLC52A1 SMARCD3 SOCS1 SRGAP3 STK32C STRA6 SULT1A1 SYT12 TEX19 TGFB2 TMEM130 TMEM132A TMEM176A TMEM255A TMEM37 TNIK TNNC1 TNNI3 TNNT1 TNNT2 TNS3 TPST2 TRIB2 TRIM2 TSHZ2 TSPAN10 TTLL1 TTYH1 TUBA1A TUBA3E TUBA4A TUBB3 TUBB4A UBE2L6 VASN VWF WNT5B WNT6 ZCCHC18 ZCCHC24 ZNF425 ZNF469 ZNF608 ZNF786 ZSCAN31

Column: aaw4640_Table_S1.xlsx-KK_up_list-Gene_ID
Caption: Table S1
Genes (604): ABCC8 ABHD15 ABHD17C ABHD5 ACOT4 ACP7 ADAM22 ADAMTS17 ADAMTS19 ADAMTS5 ADAMTSL3 ADAP2 ADCK2 ADCY1 ADCY2 ADCY5 ADCY9 ADGRG4 ADGRL4 ADRA2B AFF3 AKAIN1 ALDH1A3 ALK AMOTL1 ANK1 ANKRD13B ANKRD18A ANKRD30A ANKRD30B ANKRD36 ANKRD36B ANKS1B ANO1 ANTXR2 AP3B2 APBA1 AREG ARFGEF3 ARG2 ARHGAP20 ARHGAP33 ARHGAP44 ARHGDIG ARHGEF26 ARRB2 ASCL2 ASIC2 ASRGL1 ASXL3 ATP12A ATRNL1 BARX2 BBOF1 BCL2 BCL2L11 BICDL1 BMAL2 BMP2 BMP6 BMPER BRINP2 BTG3 C11orf96 C1QL2 C2orf72 C3orf80 C7orf57 CA2 CACNA1B CACNA1C CACNA1E CALB1 CAMK2B CAMK2N2 CARMIL2 CBFB CBLN2 CC2D1A CCDC175 CCDC74B CCDC85A CCKBR CCND3 CCNE1 CCNF CCNO CD34 CD74 CD83 CDAN1 CDC20B CDCP1 CDH4 CDK5R1 CDKN1C CDKN2D CEBPA CEBPD CENPP CERS1 CFAP210 CFAP58 CFAP77 CGAS CHRNA3 CHST1 CHST2 CHST8 CIBAR1 CITED1 CLMN CLPSL2 CLXN CMPK2 CNKSR2 CNNM3 COBLL1 COL15A1 COLEC12 CORO2B CPEB3 CPNE5 CRLF1 CRTAC1 CTNND2 CUX2 CXXC1 CYP46A1 DBX2 DCK DCLRE1C DDAH1 DGCR6 DGKH DGKZ DKK1 DKK2 DLGAP1 DLL4 DMRT1 DNAJB9 DNAJC6 DNMBP DOCK8 DONSON DRD5 DSCAML1 DUSP7 DYRK2 EBF2 EBF3 EBF4 EDARADD EFNA2 EFNA5 EGFR ELOVL3 EML6 EMX1 EPB41L4A EPB41L4B EPHA4 EPHA6 EPO EPOP ERBB4 ESPN ESYT2 ETV4 EVA1C EYA2 FAM124A FAM181B FAM184A FAM221A FAM222A FAM241A FAXC FBXL7 FGD6 FGF12 FGF4 FGF5 FGFR3 FLRT1 FLT1 FLT4 FNDC5 FNIP2 FOS FOXA3 FOXF2 FOXK1 FOXO1 FZD1 FZD8 GAB1 GAB2 GABBR2 GABRD GABRG3 GAD2 GALR1 GALR2 GAS1 GBX1 GCH1 GCOM1 GDF7 GFI1 GFOD1 GJD3 GLUD1 GNAL GNAO1 GOLGA8R GPC3 GPD1 GPR3 GPR4 GRAMD1C GRHL1 GRIK3 GRIN1 GRIN3A GRK2 GRK4 GRM8 GSC GSC2 GSG1L HAND2 HAUS2 HCN2 HCN4 HDAC9 HECA HES6 HEY1 HHIP HOXA10 HOXA13 HOXA4 HRK HS3ST4 HS6ST3 HTATSF1 HUNK ICOSLG IGDCC3 IGFBP4 IGFBPL1 IL17D IL22RA1 IL7 INSYN1 INSYN2A IQCH IRX4 IRX5 ISLR2 ISOC1 ITGA11 ITPKA ITPR3 ITPRID2 IZUMO1 JAG2 JMY KCNB1 KCNC4 KCNG3 KCNH8 KCNJ10 KCNK1 KCNK10 KCNK13 KCNK2 KCNK5 KCNMB3 KCNQ2 KCNQ3 KCTD19 KCTD8 KDM7A KHDRBS3 KIF26A KLF2 KLHL21 KLHL42 KMT5A KRT23 KRT34 LAMP3 LEF1 LGI2 LHFPL3 LHX1 LHX2 LHX3 LHX5 LHX8 LIMCH1 LIN7B LMO2 LONRF2 LRP2 LRP3 LRRC26 LRRC36 LRRC45 LRRC56 LRRC57 LRRC63 LRRC75A LRRTM1 LSM11 MAFB MAFF MAL2 MAN1C1 MAP3K5 MAP4K2 MAP6D1 MAP7 MAPK11 MAPK8IP2 MARK1 MAST2 MAST4 MATCAP2 MBOAT1 MCIDAS MCUB MED12L MESP1 MFHAS1 MINDY2 MMP15 MNS1 MPO MPP2 MPPED1 MSI1 MSX2 MTURN MTUS2 MYB MYCT1 MYO1D MYO5C MYO6 NATD1 NAV2 NECAB1 NECAB2 NELL1 NEURL1B NFATC3 NFKBIB NGEF NGFR NHERF1 NKAIN2 NKX1-1 NMU NOS1 NOS1AP NOTUM NPAS3 NPAS4 NPPC NPR3 NR4A2 NR4A3 NRIP3 NT5E NT5M NTRK2 NTSR1 NUSAP1 NUTM2G OGFRL1 OIP5 OLFM1 ONECUT1 ONECUT2 OSR2 OSTF1 OTUD1 OVOL2 P2RX2 P2RY1 PAPPA2 PARD6B PARM1 PCDH1 PCDH11X PCDH8 PDE1C PDLIM3 PDX1 PDXP PDZRN3 PEG10 PELI1 PELI2 PGBD5 PGM5 PHF21B PHF7 PINLYP PITPNC1 PITPNM1 PITX3 PLCL2 PLEKHH3 PLXNC1 PLXND1 PNPLA5 POLH PON3 POU4F3 PPM1L PPP1R13B PPP1R14C PPP1R1B PRDM12 PREX2 PRKAR2B PRRG4 PRSS56 PRTG PTF1A PTGER3 PTP4A3 PTPN22 PTPRN2 QRICH2 RAB15 RAB3IP RAC3 RAD9B RAPH1 RASEF RASGRP1 RASL11A RASSF5 RBM38 RBP4 RCOR2 REEP1 RGCC RHBDL3 RHEBL1 RHOBTB2 RHOU RIMKLA RIMS4 RIPPLY3 RNF148 RNF19B ROR2 RORB RPP25 RPS6KA5 RRAGD RRM2 RTBDN RTL5 RTN4R RTN4RL1 RYR2 SAC3D1 SACK1A SAMD1 SBK1 SCIN SCN1B SCRT1 SEZ6 SFT2D2 SGCG SGSM1 SH3GL1 SH3GL2 SH3GL3 SHISA3 SHISA6 SHISA7 SHISAL2B SHROOM1 SIRT2 SIX2 SKI SKIDA1 SKOR2 SKP2 SLC16A10 SLC18A3 SLC1A4 SLC24A4 SLC25A25 SLC25A29 SLC27A4 SLC27A6 SLC30A3 SLC32A1 SLC37A2 SLC39A8 SLC47A1 SLC5A8 SLC9A2 SMIM13 SMOC1 SOBP SORCS1 SORT1 SOWAHA SOX18 SPHK1 SPRY4 SRD5A2 SRGAP1 SRSF12 SS18L1 ST7 ST8SIA2 STAR STK24 STMND1 STOX1 STXBP5L SYK SYT10 SYT2 SYT5 SYT9 TACC1 TACC2 TAF4 TAL1 TBC1D2B TBC1D8 TCEAL2 TCEANC2 TCF19 TENT5A TGFA TIAM1 TIGD3 TLE2 TM6SF1 TMEM132E TMEM150C TMEM17 TMEM201 TMEM40 TNFSF12 TOX TP53I13 TP73 TPRN TRIM7 TSPAN33 TTC9 TTPA TUBG1 TUBG2 UBALD2 UBE2QL1 UBE2S UGT8 ULK2 UNC5B UNCX UQCC5 USP49 VGLL2 VIPR1 VIPR2 VSTM2A VWA5B2 VWC2 WDFY2 WDTC1 WFDC2 WNK4 WNT2 WNT4 WNT9A WRAP73 WT1 ZBTB42 ZBTB8B ZDHHC22 ZDHHC23 ZMYND10 ZMYND15 ZNF704 ZNF804A ZNF878 ZNRF2

Column: aaw4640_Table_S1.xlsx-KK_down_list-Gene_ID
Caption: Table S1
Genes (259): ABAT ABCB8 ABCC3 ACHE ADGRG1 ADSS1 AHNAK2 AJUBA ALDH1L2 ALDH3B1 ALDOC ALOX5 ANK3 ANXA8 APOL1 AQP1 AR ARHGEF40 ARSI ASCL3 ASS1 ATP1A2 ATP2B3 BCAT1 BEX3 BMP4 C1RL C1orf54 CA11 CA12 CALHM3 CAV1 CAV2 CCN4 CD4 CDA CDH15 CGN CHPF2 CLDN4 CLIC3 CLSTN3 CLU CMKLR2 CNGB1 COL18A1 COL1A1 COL26A1 COL5A1 COL6A1 COLGALT2 CREB3L1 CRHR1 CSKMT CX3CL1 CXCL14 CXXC4 CYTL1 DACT1 DCBLD1 DDAH2 DDIT4 DEF6 DEPTOR EDIL3 EDN2 EGLN3 ELAPOR1 EPHA3 EPHX2 EPOR ERBB3 FAM13C FANK1 FBXO2 FKBP7 FLVCR2 FOXS1 FSTL3 FZD2 GALNT15 GASK1B GLMP GPC2 GPR20 GRIN2A GSN GUCY1A2 GYG2 HMCN2 HOXD10 HOXD11 HSPB1 HSPB2 HSPG2 IFI6 IGFBP5 IGLON5 JAKMIP2 JPH4 JUP KCNA7 KCTD11 KIAA1755 KLHL26 KLK10 KREMEN2 KRT4 KRT5 L1CAM LAMA4 LBH LDLRAD4 LFNG LGR4 LIF LMBR1 LMO1 LPAR5 LRRC15 MAP1LC3C MAP2K6 MAP7D2 MEDAG MEIS1 MICU3 MISP MMP19 MMP7 MN1 MRO MSLN MTUS1 MYL9 NDRG4 NEBL NES NFATC4 NIPSNAP1 NLN NRN1 NRXN3 NTM NTN3 NUB1 NUDT18 NUMBL NXN NYNRIN OLFML2A OLFML3 OSBPL10 P2RX6 PALLD PAQR4 PCDHB10 PCDHB11 PCDHB12 PCDHB13 PCDHB14 PCDHB5 PCK2 PCOLCE PCYT1B PDGFRA PDIA4 PDLIM1 PGGHG PLS3 PLXDC2 PNPLA3 PODNL1 POLD4 PPP2R2B PRLR PROM2 PSAPL1 PTGIS PTH2 RAB3D RARRES2 RASSF4 RCAN2 REEP6 RENBP REPIN1 RHOB RIPOR2 RMI2 RPS6KA2 RUNX3 SALL2 SALL4 SARDH SBSN SDC2 SDC3 SEMA3B SERPINE1 SERPINF1 SERPING1 SH3BP5 SHC2 SHOC1 SLC13A3 SLC25A43 SLC29A4 SLC2A14 SLC2A4 SLC33A2 SLC4A2 SLC7A10 SMARCA1 SMARCD3 SNTB1 SOCS1 STRA6 SULT1A1 SYT12 TCN2 TEX19 TGFB2 THBS3 TMEM130 TMEM132A TMEM255A TNIK TNNC1 TNNT2 TNS3 TPST2 TRIM2 TRIM46 TSHZ2 TSPAN10 TSPAN2 TTLL1 TUBA1A TUBA3E TUBA4A TUBB3 TUBB4A TUFT1 UBE2L6 VASN VSIR VWF WDR86 WNT5B WNT6 WNT7B ZCCHC24 ZNF425 ZNF469 ZNF608 ZNF783 ZNF786 ZSCAN31 ZSWIM4

Column: aaw4640_Table_S1.xlsx-R109K_up_list-Gene_ID
Caption: Table S1
Genes (384): ABCC8 ABHD17C ACOT4 ADAM22 ADAMTSL3 ADAP2 ADCY1 ADCY2 ADD2 ADGRG4 ADGRL4 ADRA2B AFF3 AKAIN1 ANKRD18A ANKRD30B ANO1 ANTXR2 AP3B2 APBA1 ARFGEF3 ARHGAP20 ARHGAP33 ARHGAP44 ARHGEF39 ARRB2 ASIC2 ASRGL1 ATRNL1 BARX2 BBOF1 BCL2 BCL2L11 BHLHE23 BMP6 BMPER BRINP2 C11orf96 C1QL2 C1QL4 C2orf72 C3orf80 C7orf57 CA2 CACNA1B CACNA1C CACNA1E CAMK2B CAMK2N2 CARMIL2 CBLN2 CCDC175 CCDC74B CCDC85A CCKBR CCND3 CCNE1 CCNF CCNO CD34 CD83 CDC20B CDKN1B CDKN2D CENPP CFAP210 CFAP58 CFAP77 CGAS CHRNA3 CHST2 CHST8 CITED1 CMPK2 CNKSR2 COBLL1 COL15A1 COLEC12 CPEB3 CRTAC1 CTNND2 CUX2 CYP46A1 DBX2 DCK DCLRE1C DGCR6 DGKH DKK2 DLGAP1 DMRT1 DNAJC6 DOCK8 DRD5 DSCAML1 DUSP7 EBF2 EBF4 EDARADD EGFR EMX1 EPB41L4B EPHA6 EPOP ERBB4 ETV4 EVA1C EYA2 FAM184A FAM221A FAM222A FBXL7 FGD6 FGF4 FGF5 FGFR3 FLRT1 FLT4 FOXA3 FOXO1 FZD10 FZD8 GABBR2 GABRD GABRG3 GALR1 GAS1 GCH1 GFI1 GFRA3 GJD3 GLUD1 GNAL GNAO1 GPC3 GPR26 GPR3 GPR4 GRAMD1C GRHL1 GRIK3 GRIN3A GRK4 GRM8 GSC GSG1L HAND2 HCN4 HES6 HEY1 HHIP HMX2 HOXA13 HOXA4 HRK HS3ST4 HS6ST3 HUNK IGDCC3 IGFBP4 IGFBPL1 IL22RA1 INPP5D INSYN1 IRX4 ITGA11 ITPKA ITPRID2 JAG2 KCNA4 KCNC4 KCNG3 KCNIP1 KCNK1 KCNK10 KCNK13 KCNQ2 KCNQ3 KCTD19 KCTD8 KHDRBS3 KLF17 KLHL11 KLHL21 KRT34 LAMP3 LEF1 LGI2 LGR5 LHFPL3 LHX2 LHX3 LMO2 LRP2 LRRC26 LRRC36 LRRC45 LRRC46 LRRC56 LRRC63 LRRC75A MAL2 MAN1C1 MAP3K5 MAP6 MAP6D1 MAP7 MAPK8IP2 MARK1 MATCAP2 MBOAT1 MCUB ME3 MED12L MESP1 MFHAS1 MMP15 MNS1 MPP2 MPPED1 MTURN MYB NATD1 NAV2 NECAB1 NECAB2 NELL1 NEURL1B NEUROD2 NFKBIB NGFR NHERF1 NKAIN2 NKD2 NKX1-1 NOS1 NOS1AP NOTUM NR4A2 NR4A3 NT5E NT5M NTRK2 OGFRL1 OLFM1 ONECUT1 ONECUT2 OSR2 OSTF1 OTUD1 OVOL2 P2RY1 PARM1 PCDH1 PCDH11X PDLIM3 PDX1 PDZRN3 PEG10 PGBD5 PGM5 PINLYP PITPNC1 PITX3 PLCL2 PLEKHH3 PLXNC1 POLH POU4F3 PPM1L PPP1R1B PREX2 PRRG4 PTF1A PTGER3 PTPRN2 QRICH2 RAC3 RAD9B RAMP2 RASEF RASGRP1 RASL11A RBFOX1 RBFOX3 RBP4 RCOR2 REEP1 RET RGCC RHEBL1 RHOBTB2 RHOU RIMKLA RIMS4 RNF144B RNF148 ROR2 RORB RPP25 RPRML RRM2 RTBDN RTN4RL1 SAC3D1 SBK1 SCIN SCRT1 SGCG SGSM1 SH3GL2 SH3GL3 SHISA3 SHISA6 SHISA7 SHISAL2B SIGLEC10 SIRT2 SIX2 SKIDA1 SKOR2 SKP2 SLC16A10 SLC24A4 SLC27A6 SLC37A2 SLC47A1 SLC5A8 SLIT1 SMIM13 SMOC1 SORCS1 SOX18 SP6 SRSF12 ST7 ST8SIA2 STMND1 STOX1 STXBP5L SYK SYT10 SYT2 SYT5 SYT9 TAL1 TCEAL2 TCEANC2 TCF19 TGFA TIGD3 TM6SF1 TMEM132E TMEM179 TMEM201 TMEM40 TP73 TRIM7 TRPC3 TSPAN33 TTC9 TTPA TUBG1 TUBG2 UBE2QL1 UBE2S UGT8 ULK2 UNCX USP49 VASH2 VIPR2 VSTM2A VWA5B2 VWC2 WNK4 WNT2 WRAP73 WT1 ZBTB8B ZDHHC22 ZDHHC23 ZNF704 ZNRF2

Column: aaw4640_Table_S1.xlsx-R109K_down_list-Gene_ID
Caption: Table S1
Genes (171): ABAT ABCB8 ABCC3 ADAM19 ADGRG1 ADSS1 AGAP3 AHNAK2 AJUBA ALDH1L1 ALDH1L2 ALDH3B1 ALDOC ALOX5 ARHGEF40 ARSI ATP1A2 BHLHE41 C1RL C1orf54 CA11 CA12 CASTOR1 CLDN4 CLIC3 CLSTN3 CLTCL1 CMKLR2 COL1A1 COL5A1 CPNE7 CPS1 CREB3L1 CXXC4 DAPP1 DCBLD1 DEPTOR DHTKD1 EDIL3 EDN2 EGLN3 EPHA3 EPHX2 FAM13C FBXO2 FKBP7 FLVCR2 FOXS1 FSTL3 GALNT15 GASK1B GBGT1 GLMP GOLGA8B GPR20 GRAMD4 HMCN2 HOXD10 HOXD11 HSPG2 IDUA IGFBP5 IGLON5 IGSF10 JUP KCNA7 KIAA1755 KLHL26 KLK13 KLK8 KREMEN2 KRT4 KRT5 L1CAM LAMA4 LCN2 LDLRAD4 LFNG LIF LMBR1 LMO1 LRP5 LRRC15 LTBP2 MAP2K6 MAP7D2 MEDAG MEIS1 MICU3 MISP MMP14 MMP19 MMP7 MN1 MYL9 NFATC2 NFATC4 NLRP5 NRN1 NTM NUB1 NYNRIN OLFML2A OLFML3 OSBPL10 P2RX6 PCDHB11 PCDHB12 PCDHB14 PCDHB5 PCK2 PCOLCE PCYT1B PDGFRA PDIA4 PLXDC2 PMEPA1 PNPLA3 PODNL1 PRICKLE2 PSAPL1 PTGIS RARRES2 RCAN2 REEP6 RENBP REPIN1 RUNX3 SALL4 SARDH SDC3 SEMA3B SERPINA3 SERPINE1 SHC2 SLC13A3 SLC2A14 SLC2A4 SLC4A2 SMARCD3 SOCS1 SRGN STRA6 SULT1A1 SYT12 TCN2 TMEM130 TMEM132A TMEM176A TNIK TNNC1 TRIB2 TRPV3 TSHZ2 TSPAN2 TTLL1 TUBA1A TUBA3E TUBA4A TUBB3 TUBB4A VASN VAV1 VGF VWF WDR88 WNT6 ZNF425 ZNF608 ZNF783 ZSCAN31

Column: aaw4640_Table_S2.xlsx-Sheet1-Unnamed_5
Caption: Table S2
Genes (913): ABCB8 ABCC4 ABLIM1 ABLIM2 ACAD11 ACLY ACTR1B ADAM15 ADAMTS10 ADAR ADARB1 ADCY10 ADGRF3 AFMID AGBL2 AIP AKNAD1 AKR1A1 ALDH3B1 ALDH7A1 ALDOA AMPH ANK1 ANK3 ANKAR ANKMY1 ANKRD31 ANKRD34B ANKRD36 ANKRD36C ANKRD46 ANKS1B ANKS3 ANXA11 AP1G2 AP5Z1 APH1A ARAP2 ARF1 ARHGAP22 ARHGAP26 ARHGAP45 ARHGEF1 ARHGEF10L ARHGEF2 ARHGEF4 ARHGEF40 ARID4A ARL1 ARL6 ARMC10 ARMC3 ARPC4 ARRDC3 ARSG ASCC1 ASIC2 ATAD3B ATF1 ATF7IP2 ATG4D ATM ATP11B ATP2B2 ATP5MF AURKB AUTS2 AXDND1 AXIN2 B4GALT4 BBC3 BCAS3 BCL2L11 BCL2L13 BCOR BET1 BID BNC2 BNIPL BPHL BRD1 BRF1 BRPF3 BTBD10 C12orf42 C12orf76 C19orf44 C1orf50 C2 CABYR CACNA1C CACNA2D3 CALB1 CAMK2G CAMKK2 CAMTA2 CAPG CAPN7 CAPRIN1 CARD9 CARF CATSPERE CATSPERG CAV2 CBLB CCDC14 CCDC158 CCDC163 CCDC175 CCDC183 CCDC191 CCDC24 CCDC30 CCDC33 CCDC77 CCDC78 CCDC85A CCND3 CCNH CCNY CCP110 CCT5 CD59 CD72 CDC14B CDH23 CDHR3 CDK1 CDK10 CDK11A CDK2 CDK5RAP2 CDKN1A CDKN2AIP CELF1 CELF5 CELSR3 CENATAC CEP120 CEP44 CEP76 CERKL CERS5 CFAP298 CFAP43 CFAP54 CFAP61 CFAP68 CFAP96 CFL2 CHEK1 CHEK2 CIRBP CLASP1 CLHC1 CLMP CLNS1A CLOCK CLPTM1L CMC2 CNIH3 CNNM3 CNOT1 CNOT3 COBLL1 COL22A1 COL26A1 COMTD1 COPE COPS5 COPS7B COQ6 CORO6 COX5B CPEB2 CPLX2 CPNE1 CPNE2 CPNE9 CPSF7 CPT1C CRACR2A CRAMP1 CREM CRLS1 CRTC3 CTBP2 CTDNEP1 CTTNBP2 CYBA CYBC1 CYP11A1 CYP2U1 DAG1 DAGLB DAP3 DAZAP1 DCBLD1 DCST1 DDIAS DDX41 DEF8 DENND2B DENND6B DGKA DGKG DIAPH1 DIS3L2 DLGAP5 DMTF1 DNA2 DNAAF1 DNAAF8 DNAH14 DNAH3 DNAH6 DNAI4 DNAJB14 DNAJC4 DNAJC7 DNAL1 DNMT3B DONSON DPP8 DRC12 DRC3 DRC4 DROSHA DST DYNC1I2 ECHDC1 EDEM3 EDN2 EED EEF1E1 EFCAB13 EFCAB5 EFCAB6 EFHD2 EHMT2 EIF2B2 EIF3M EIF4G1 EIF4G2 ELAVL2 ELOVL5 ELOVL7 ELP2 EML5 ENKD1 ENO3 ENSA ENTREP2 EOGT EPHA6 EPM2A EPN3 EPS15L1 ERAP1 ERBB4 ERCC1 ERF ERLIN1 ESRP2 EVL EXOC3L4 EZH2 FAM133B FAM13B FAM151B FAM193B FAM219A FAM227B FAM47E FAM47E-STBD1 FASTKD4 FBRSL1 FBXL6 FBXO24 FGD2 FHIP1A FKBP7 FKRP FLII FLNA FLRT2 FOXJ3 FOXK2 FOXM1 FOXRED1 FSD1L FTCD FUBP1 GALNT11 GALNT6 GAPVD1 GARNL3 GAS6 GATD1 GBA1 GCFC2 GIPR GIT1 GLI2 GLOD4 GLS2 GLT8D2 GLYATL2 GMFB GNAS GNB1 GP6 GPHRA GPNMB GPR137 GPR157 GPSM2 GPX4 GRK2 GRM2 GSPT1 GTPBP2 GUK1 GYS1 HACD3 HAUS4 HBS1L HDAC6 HDAC7 HEATR4 HEATR5A HECTD1 HEXD HFM1 HLA-DMA HMCES HMGN1 HNRNPA2B1 HNRNPDL HPD HPS1 HRK HS6ST2 HSD17B6 HSF4 HTRA2 HYDIN HYI IDH3G IFT122 IFT27 IGF2BP3 IL15RA IL24 IL4R ILK IMPA1 IMPACT IMPDH1 INCA1 INTS11 INTS6 INTS8 IPO11 IQCH IQGAP3 IRF5 IST1 ITGB3BP ITGB4 ITM2C IVNS1ABP JOSD2 JRK KAT2B KATNA1 KATNAL2 KCNAB2 KCNQ2 KCTD6 KDM3A KDM4B KIAA1191 KIF23 KIF26B KLHDC1 KLHL2 KLHL24 KLHL42 KMT2C KRIT1 L3HYPDH L3MBTL2 LARGE2 LARP1 LARP7 LCA5L LCN12 LCOR LEKR1 LGI4 LIMCH1 LIPT1 LLGL1 LMF2 LMNA LMO7 LONRF3 LPIN2 LRMDA LRP8 LRRC14 LRRC45 LRRC63 LRRFIP1 LRRFIP2 LRRK1 LSM14A LTAP1 LTBP3 LTBP4 LTO1 LUC7L LYPLAL1 LYRM1 MACF1 MAD1L1 MAGIX MAK MAP4 MAP4K4 MAP4K5 MAPK12 MAPK9 MAST4 MASTL MBP MCF2L MCF2L2 MCM8 MCMDC2 MCTS1 MDH1 MDH1B MDM4 ME1 MED21 MEGF6 MELTF MESD METTL15 METTL26 MFSD2B MGA MINDY1 MINK1 MITD1 MLH3 MNAT1 MOCOS MOK MPL MPP7 MPRIP MPV17 MPZL1 MRPL33 MRS2 MRTFA MRTFB MST1R MTA1 MTERF4 MTF2 MTFR1 MTHFD1 MTIF3 MTREX MTRF1 MTUS1 MUTYH MYH7B MYO10 MYO6 MYO9A MYRFL NAALADL2 NAGA NAP1L4 NAPB NAPEPLD NDC1 NDEL1 NEDD4L NEK7 NF1 NFKBID NFYA NIBAN2 NIPA2 NLE1 NME6 NMNAT3 NMRAL1 NOP56 NOTUM NPEPPS NPL NPR3 NPRL2 NPRL3 NR1H3 NR2C2AP NRL NSMCE1 NSUN5 NSUN6 NT5C2 NT5C3A NUBP2 NUCB2 NUF2 NUMA1 NUP155 NUP54 NUP62 NUP62CL OBSL1 ODAD4 OXA1L PABIR3 PACRGL PAK6 PALLD PAPLN PARP12 PARPBP PBX1 PCBP4 PCGF6 PCK2 PCM1 PCMTD1 PCSK6 PDE10A PDE4C PDE4DIP PDIA5 PDP2 PDS5A PDXDC1 PEX16 PEX5L PFDN4 PGAP2 PGK1 PHF7 PI4KB PICALM PIDD1 PIEZO1 PIGB PIGF PIN1 PIP4K2A PIP5K1A PISD PITPNB PKIB PKMYT1 PLAC8 PLAGL1 PLEK2 PLEKHA5 PLEKHA6 PLEKHB2 PLEKHG4 PLEKHM1 PLOD2 PMEL PMS1 PNPT1 PODNL1 POLD1 POLDIP3 POLE2 POMT2 POU2F2 PPFIA2 PPIL2 PPP1R3E PPP1R42 PPP2R5C PPP6R3 PRDM15 PRDM2 PRKCG PRKRA PRMT2 PRPF40B PRR4 PSMC6 PTBP1 PTBP2 PTGS1 PTK2 PTMS PTPN4 PTPRK PTTG1IP PUS10 QTRT2 RAB11FIP3 RAB26 RAB6B RAD51AP1 RAI14 RALY RANBP17 RANBP3 RAP1GAP RAP1GDS1 RARG RASA1 RASAL2 RAVER1 RBM14 RBM14-RBM4 RBM25 RBM28 RBM39 RBM4 RBM5 RBM6 RBPJ RCC1 RCCD1 RDM1 RECQL5 REX1BD RFC2 RFX3 RFX8 RHBDL3 RHBG RIC8B RIMKLB RIMS2 RIN1 RIPK1 RLIM RMDN2 RMND5B RMP64 RNF111 RNF115 RNF13 RNF216 RNF217 RNF4 RPA2 RPE RPGR RPGRIP1 RPL38 RPLP0 RPLP2 RPN2 RPP21 RPS6KA2 RSPH1 RTN2 RTN3 RUFY3 RUNX2 SAC3D1 SAMD11 SARS2 SAXO2 SCARB1 SCARF2 SCRIB SCRN3 SDC3 SDCBP SEC13 SEC22B SEC31A SELENBP1 SEMA6D SERPINA1 SETD2 SETD5 SF1 SFI1 SFPQ SGF29 SH2D6 SH3BP5L SH3TC1 SH3YL1 SHBG SIM2 SLC12A9 SLC16A7 SLC19A1 SLC1A2 SLC1A4 SLC20A1 SLC22A17 SLC25A1 SLC25A16 SLC25A33 SLC25A35 SLC30A3 SLC35D4 SLC35F5 SLC38A10 SLC66A2 SLC66A3 SLC6A3 SLC71A2 SLC9A5 SLCO4A1 SMARCC2 SMCHD1 SMIM12 SMTN SMUG1 SNAP23 SNRNP70 SNRPA1 SNTB2 SNX14 SOD2 SORBS1 SPAG1 SPAG17 SPAG9 SPATA6L SPATA9 SPATS2 SPDYA SPECC1 SPIN1 SPINT1 SRRM3 SRSF1 SRSF10 SRSF4 SRSF5 SSBP4 SSH3 ST7L STAC STAG2 STAM STARD4 STARD7 STIL STOML1 STRIP1 STT3B STXBP5 SULF2 SUMF1 SUMO3 SUN1 SVIL SVOPL SYCE1L SYT17 SYT7 TAF1 TANK TBC1D22A TBC1D5 TBC1D9B TBCD TBL1X TBXAS1 TCEANC TCF12 TCF25 TCF7 TDG TESK2 TEX14 TFDP1 TFDP2 TG THOC3 THTPA TIPIN TJAP1 TLCD4-RWDD3 TLE1 TMC1 TMC6 TMEM14B TMEM229B TMEM253 TMEM54 TMEM68 TMEM8B TMUB2 TNFRSF12A TNFSF10 TNIP1 TNRC6C TOP6BL TOPBP1 TPK1 TPM1 TPRA1 TRA2A TRAPPC4 TRAPPC6B TRIM33 TRIM37 TRIM39-RPP21 TRIP10 TRIQK TRMT112 TRMT2A TRMT6 TRPM7 TSEN54 TSGA10 TSNAXIP1 TSPAN14 TSPYL2 TTC19 TTC3 TTC7B TTI1 TTLL11 TTLL3 TTLL6 TTLL9 TUBB3 TUSC2 TUT4 TXNRD1 TYMS UBE3A UBL7 UCK1 ULK3 UNC13D UNC45A UNC79 UNKL UPK2 UQCRQ USF2 USP10 USP36 USP39 USP48 USP54 USPL1 UTP23 UTP6 UTRN UTS2B VEPH1 VPS26A VPS26B VPS26C VPS37A VWDE WDR27 WDR3 WDR45 WDR90 WFDC3 WSB1 XPNPEP3 XRN2 YY1AP1 ZBBX ZBED11 ZBTB20 ZBTB7C ZC3H11A ZCCHC8 ZDHHC13 ZDHHC24 ZDHHC4 ZEB1 ZFC3H1 ZFP90 ZFX ZNF10 ZNF219 ZNF266 ZNF280D ZNF324B ZNF333 ZNF33B ZNF451 ZNF519 ZNF546 ZNF551 ZNF561 ZNF565 ZNF585B ZNF615 ZNF692 ZNF708 ZNF846 ZNF875
